Paper: PMC3515538 (part 2 of 2)
Gene lists read by software from the paper's tables and supplementary files (Rummagene). Names were converted to human gene symbols, whatever the organism studied; row order is not kept.

Column: nucl-3-552-s01.xls-S2C-Unnamed_2
Genes (1839): A1BG, A1CF, AADAC, AADAT, ABAT, ABCA1, ABCA2, ABCA3, ABCA6, ABCA8, ABCB1, ABCB4, ABCB6, ABCB7, ABCB8, ABCC1, ABCC12, ABCC3, ABCC4, ABCC6, ABCD2, ABCD3, ABCF2, ABCG2, ABHD1, ABHD12, ABHD14B, ABHD16A, ABHD2, ABHD6, ACAA1, ACAA2, ACACA, ACACB, ACAD11, ACADM, ACADSB, ACADVL, ACAP1, ACAT1, ACAT2, ACBD4, ACBD5, ACIN1, ACKR5, ACLY, ACO1, ACOX1, ACOX2, ACOX3, ACP2, ACP6, ACSL1, ACSL3, ACSL4, ACSL5, ACSL6, ACSM2B, ACTBL2, ACTC1, ACTG1, ACTN1, ACTN4, ACTR1A, ACTR2, ACTR3, ACY3, ADAM10, ADCK5, ADCY6, ADCY9, ADD1, ADGRA3, ADGRL2, ADGRL3, ADH1C, ADPGK, ADTRP, AFG3L2, AFMID, AGK, AGL, AGPAT2, AGPAT3, AGPS, AGT, AGXT, AHCY, AHNAK, AHSG, AIFM1, AK2, AKAP1, AKAP6, AKR1A1, AKR1B10, AKR1C3, AKR1D1, ALAD, ALB, ALCAM, ALDH1A1, ALDH1L2, ALDH2, ALDH3A2, ALDH7A1, ALDH8A1, ALDH9A1, ALDOB, ALG11, ALG2, ALG3, ALG5, ALG9, AMFR, AMY1A, ANAPC5, ANK1, ANK2, ANKFY1, ANKH, ANKRD11, ANKRD12, ANO10, ANPEP, ANXA1, ANXA11, ANXA2, ANXA4, ANXA5, ANXA6, ANXA7, AOC3, AOX1, AP1AR, AP1B1, AP1G1, AP1M1, AP2A1, AP2A2, AP2B1, AP2M1, AP2S1, AP3B1, AP3D1, APMAP, APOA4, APOA5, APOB, APOC3, APOC4, APOE, APOL4, APOM, APP, APRT, AQP1, AQP3, AQR, ARAF, ARAP2, ARCN1, ARF1, ARF4, ARF5, ARF6, ARFGAP2, ARFGEF2, ARG1, ARHGDIA, ARHGEF12, ARL1, ARL6IP1, ARL6IP5, ARL8B, ARPC2, ARPC4, ARRB1, ARSL, AS3MT, ASAH1, ASCC3, ASGR1, ASGR2, ASH1L, ASL, ASPH, ASPM, ATAD1, ATAD3B, ATG2A, ATG9A, ATL2, ATOH7, ATP11A, ATP11B, ATP13A1, ATP1A2, ATP1A3, ATP1A4, ATP1B1, ATP1B3, ATP2A2, ATP2A3, ATP2B1, ATP2B3, ATP2B4, ATP2C1, ATP5F1A, ATP5F1B, ATP5MF, ATP5MG, ATP5MJ, ATP5PB, ATP5PD, ATP5PO, ATP6AP1, ATP6AP2, ATP6V0A1, ATP6V0A2, ATP6V0C, ATP6V0D1, ATP6V1A, ATP6V1B1, ATP6V1D, ATP6V1E1, ATP7B, ATP8A1, ATP9B, AUP1, AXL, B3GALT1, B3GALT4, B4GALT1, B4GALT7, BAAT, BAG6, BAP1, BARX1, BBX, BCAP29, BCAP31, BCKDK, BCL2L13, BCO2, BCS1L, BDH1, BET1, BET1L, BHMT, BHMT2, BIRC6, BLVRB, BNIP1, BPNT2, BRCC3, BRD2, BRPF1, BSG, BSN, BST2, BZW1, C11orf52, C1GALT1, C1QTNF3, C2CD2, C2CD2L, C5, C6orf89, CA12, CA2, CA4, CACFD1, CACNA1G, CADM1, CALHM2, CALR, CAMK2B, CAMLG, CANT1, CANX, CAP1, CAPN1, CAPZA1, CAPZA2, CAPZB, CARD11, CARMIL1, CASK, CAT, CAV1, CAVIN3, CBR4, CBS, CC2D1B, CCDC152, CCDC22, CCDC47, CCNT2, CCT2, CCT3, CCT4, CCT5, CCT6A, CCT7, CD14, CD163, CD1D, CD209, CD302, CD36, CD38, CD4, CD47, CD48, CD59, CD81, CD82, CD99, CDC42, CDC50A, CDH1, CDH11, CDH2, CDH4, CDH5, CDIPT, CDK11A, CDK18, CDS2, CEACAM1, CELF1, CELSR3, CEMIP2, CEP295, CEP350, CEPT1, CERS2, CERS6, CES1, CES2, CES3, CFB, CHAF1A, CHCHD3, CHD3, CHD5, CHD9, CHDH, CIC, CIMIP4, CISD1, CISD2, CKAP4, CLCC1, CLCN1, CLCN3, CLCN5, CLCN7, CLEC14A, CLEC2D, CLEC4F, CLEC4G, CLIC4, CLK1, CLN3, CLOCK, CLPTM1, CLPTM1L, CLTC, CMAS, CMTM3, CMTM6, CNIH4, CNNM3, CNNM4, CNP, CNST, CNTLN, COASY, COBLL1, COL11A2, COL13A1, COL14A1, COL15A1, COL19A1, COL1A2, COL22A1, COL24A1, COL2A1, COL4A3, COL6A3, COMT, COMTD1, COPA, COPB1, COPG1, COPZ1, COQ8A, COQ8B, CORO1B, CORO1C, COX15, COX4I1, COX5A, COX6A1, COX6C, COX8A, COXFA4, CP, CPNE3, CPS1, CPT1A, CPT2, CR1L, CREB3L3, CRELD1, CRP, CRY1, CSAD, CSE1L, CSNK1A1, CSNK1G1, CSNK2A1, CTDNEP1, CTDSPL, CTF1, CTH, CTNNA1, CTNNB1, CTNND1, CTSB, CTSD, CTSF, CUL4A, CUX1, CXADR, CYB5A, CYB5B, CYB5R1, CYB5R3, CYBA, CYBB, CYC1, CYFIP1, CYP1A1, CYP1A2, CYP20A1, CYP27A1, CYP2A6, CYP2B6, CYP2C18, CYP2C8, CYP2D7, CYP2E1, CYP2J2, CYP2U1, CYP39A1, CYP3A4, CYP3A43, CYP4A22, CYP4B1, CYP4F2, CYP4F22, CYP51A1, CYP7A1, CYP8B1, DAAM1, DAD1, DAG1, DAO, DARS1, DCAF11, DCAF7, DCDC1, DCHS1, DCTN1, DCXR, DDB1, DDOST, DDRGK1, DDX3X, DDX42, DDX6, DECR1, DEGS1, DENND11, DEPDC7, DERL1, DERL2, DHCR24, DHCR7, DHRS1, DHRS3, DHRS4L2, DHRS7, DHRS7B, DHRSX, DIO1, DIP2B, DIPK1A, DIPK2A, DLD, DLG1, DLGAP1, DMD, DMGDH, DNAH7, DNAH8, DNAJA1, DNAJB12, DNAJB2, DNAJB6, DNAJC11, DNAJC13, DNAJC3, DNAJC5, DNASE1L1, DNM1L, DNM2, DNM3, DOCK2, DOCK8, DOLK, DOLPP1, DOP1B, DPEP1, DPEP2, DPM1, DPP4, DPY19L1, DPY19L3, DPY19L4, DPYSL2, DPYSL5, DRAM2, DSC2, DSG1, DSG2, DST, DTNB, DYNC1H1, DYNC2H1, DYSF, EBAG9, EBP, EBPL, ECE1, ECI1, ECI2, ECSIT, EEF1A1, EEF1G, EEF2, EEFSEC, EFR3A, EGFR, EHD3, EHD4, EHHADH, EI24, EIF3A, EIF3C, EIF3E, EIF3F, EIF3H, EIF3L, EIF4A1, EIF4A2, EIF4B, EIF4G1, EIF4H, EIF5B, ELN, ELOVL2, EMB, EMC1, EMC10, EMC3, EMC4, EMC7, EMD, ENAM, ENG, ENO1, ENPP1, ENPP3, ENTPD2, ENTPD5, ENTPD8, EP400, EPB41, EPB41L5, EPB42, EPCAM, EPHA2, EPHB3, EPHB6, EPHX1, EPRS1, ERAP1, ERBB3, ERCC6L2, ERG28, ERGIC1, ERGIC3, ERLIN1, ERLIN2, ERMAP, ERMP1, ERP29, ESYT1, ESYT2, ETFB, ETFDH, EXOC3, EXOC4, F11R, FAABTP, FAAH, FABP1, FADS1, FADS2, FADS6, FAF2, FAH, FAM120A, FAM149A, FAM162A, FAM20A, FAM20B, FAM234A, FAM241B, FAM3A, FAM3C, FARSA, FARSB, FAS, FASN, FBP1, FBXW4, FCGR2A, FCGRT, FDFT1, FDPS, FERMT2, FETUB, FGA, FGB, FGFR4, FGG, FH, FKBP15, FKBP2, FKBP8, FLG2, FLNA, FLOT2, FMO1, FMO3, FMO5, FN1, FNDC3A, FOCAD, FOXA2, FREM1, FRRS1, FSIP2, FTCD, FTH1, FUNDC1, FURIN, FXYD1, FYCO1, G6PC1, G6PC3, GABARAP, GALNT1, GALNT11, GALNT12, GALNT2, GANAB, GBE1, GBF1, GC, GCKR, GCN1, GDA, GDE1, GDI1, GDI2, GDPD1, GEMIN5, GET3, GFPT1, GGCX, GGT7, GHDC, GJB1, GLCE, GLG1, GLMP, GLTPD2, GNA11, GNA13, GNA14, GNAI2, GNAQ, GNAS, GNB2, GNL1, GNPAT, GOLGA4, GOLGA5, GOLGB1, GOLIM4, GORASP2, GOSR1, GOSR2, GOT1, GOT2, GP5, GPAA1, GPAM, GPD1, GPHRA, GPI, GPR107, GPT, GPX1, GRAMD2B, GRHPR, GRIN2C, GRINA, GRN, GSN, GSTA2, GSTA3, GSTA5, GSTK1, GSTM1, GSTM2, GSTP1, GSTT1, GSTZ1, GYPA, GYPC, GYS2, H2AC1, H2AC19, H2AC20, H2AC4, H2AX, H2AZ1, H2AZ2, H2BC11, H2BC13, H2BC5, H4C15, H6PD, HACD2, HACD3, HACL1, HADH, HADHA, HADHB, HAL, HAO1, HAX1, HBA2, HBB, HDHD3, HDLBP, HEATR1, HECTD4, HECW2, HERC6, HEXA, HGD, HGSNAT, HINT1, HLA-DRA, HM13, HMCN1, HMGCS2, HMOX1, HMOX2, HNRNPA3, HNRNPF, HNRNPH2, HNRNPK, HNRNPM, HPCAL4, HPD, HPN, HPR, HPS5, HPX, HS2ST1, HSBP1, HSD11B1, HSD17B10, HSD17B11, HSD17B12, HSD17B13, HSD17B2, HSD17B4, HSD17B6, HSD17B7, HSD3B7, HSP90AA1, HSP90AB1, HSPA8, HSPD1, HTATIP2, HTRA2, HYAL2, HYCC2, HYOU1, ICAM1, ICAM2, ICMT, IDH1, IGF2R, IL13RA1, IL6ST, ILK, IMMT, INF2, INO80, INPP5A, INSR, INTS1, INTS6, IPO7, IQGAP3, IQSEC2, IRGM, IRGQ, ISLR, ISOC1, ITFG1, ITGA1, ITGA2B, ITGA5, ITGAL, ITGAM, ITGB1, ITGB2, ITGB5, ITGB6, ITIH3, ITIH4, ITM2B, ITPR1, ITPR2, ITSN1, IYD, JAK1, JUP, KDELR1, KDELR2, KDM1A, KEL, KIAA2013, KIDINS220, KIF13B, KIF14, KIF16B, KIF26A, KIFC2, KIFC3, KLF4, KMO, KMT2C, KNG1, KRAS, KTN1, KYAT1, LAMA3, LAMP1, LAMP2, LAP3, LARP1, LBR, LCLAT1, LDHA, LDLR, LETM1, LGALS9, LHPP, LIFR, LIN7C, LIPA, LIPC, LLGL2, LMAN1, LMAN2L, LMBRD2, LMF1, LMF2, LNPK, LONP2, LPCAT1, LPCAT3, LPGAT1, LRATD2, LRCH2, LRIG3, LRP1, LRPPRC, LRRC37A, LRRC59, LRRC8A, LRRC8D, LSAMP, LSR, LSS, LTN1, LUC7L, LYN, LYST, M6PR, MACF1, MACROH2A1, MAL2, MAN1A1, MAN1A2, MAN1B1, MAN2A1, MAN2C1, MANBA, MAOA, MAOB, MAP3K11, MAP7D1, MARCHF5, MARCHF6, MARCKS, MAST4, MASTL, MAT2A, MBNL1, MBOAT7, MCM2, MCOLN1, MDH1, MDH2, MECP2, MED14, MED16, MEPCE, MERTK, MET, MFN1, MFN2, MFSD1, MFSD12, MGAT1, MGAT2, MGAT4B, MGLL, MGST1, MGST2, MGST3, MIA2, MLEC, MLLT6, MLYCD, MMGT1, MMP14, MMP19, MN1, MOGS, MON2, MOSPD1, MOSPD2, MOSPD3, MOV10, MPC1, MPC2, MPDU1, MPEG1, MPPE1, MPST, MRC1, MSMO1, MSN, MSR1, MSRA, MT-ATP6, MT-CO1, MT-CO2, MT-CO3, MT-CYB, MT-ND1, MT-ND4, MT-ND5, MTARC1, MTARC2, MTCH2, MTDH, MTFP1, MTHFD1, MTOR, MTTP, MTX3, MUC19, MVK, MVP, MYADM, MYCBP2, MYH1, MYH10, MYH11, MYH3, MYH9, MYL4, MYL6, MYO18A, MYO1B, MYO1C, MYO1D, MYO1F, MYO9B, MYOF, MYORG, MYT1L, NACA, NAGPA, NAPA, NAPG, NAPRT, NAXD, NCEH1, NCLN, NCOR1, NCOR2, NCSTN, NDRG2, NDST1, NDUFA12, NDUFA13, NDUFA6, NDUFA7, NDUFA9, NDUFB5, NDUFB6, NDUFB7, NDUFB8, NDUFC2, NDUFS2, NDUFS3, NDUFS5, NDUFS7, NDUFS8, NDUFV1, NEB, NECTIN2, NEDD4, NEGR1, NEO1, NF1, NFXL1, NGEF, NINJ1, NIPSNAP1, NLRX1, NME1, NME3, NMT1, NNT, NOL9, NOM1, NOMO1, NONO, NOS3, NPC1, NPEPL1, NPR1, NPTN, NSD3, NSDHL, NSF, NT5C3B, NT5E, NTMT1, NUMB, NUP50, NUP54, NXPE2, OAT, OCIAD1, OCLN, OGFOD3, OGT, OLA1, OLFML2A, OPA1, OPA3, OPLAH, ORAI1, ORMDL2, ORMDL3, OSBPL8, OSTC, OTC, P4HB, PABPC1, PABPC4, PACSIN3, PAH, PAPSS2, PAQR3, PAQR7, PAQR9, PARK7, PARP16, PARP9, PARVA, PBXIP1, PC, PCBP3, PCDH1, PCDHA3, PCDHGA1, PCK1, PCNT, PCYOX1, PDCD11, PDCD6IP, PDE3B, PDE8A, PDGFRB, PDIA3, PDIA4, PDIA5, PDIA6, PDZD8, PDZK1, PECAM1, PECR, PEX1, PEX10, PEX11G, PEX13, PEX14, PEX3, PEX6, PFKL, PFN1, PGAM1, PGAM2, PGAP1, PGK1, PGLS, PGM1, PGM2, PGRMC1, PGRMC2, PHB2, PHYH, PI4K2A, PICALM, PID1, PIGG, PIGK, PIGN, PIGO, PIGR, PIGS, PIGT, PIGU, PIK3AP1, PIP4P1, PIP4P2, PIPOX, PITPNM1, PKLR, PKM, PLAC8, PLCB1, PLIN3, PLPP1, PLPP3, PLPP6, PLSCR1, PLSCR3, PLXNB1, PLXNB2, PLXND1, PM20D1, PNPLA7, PODN, PODXL, POLR2B, POMGNT1, POMGNT2, POMT1, PON1, PON2, PON3, POR, PPFIBP2, PPIB, PPOX, PPP1R36, PPP2CB, PRAF2, PRDX1, PRDX2, PRDX4, PRDX6, PRKAG1, PRKAR2A, PRKCA, PRLR, PRMT2, PRPS1, PRPSAP2, PRRC1, PRSS3, PRXL2A, PSAP, PSEN1, PSMC1, PSMC2, PSMC3, PSMC5, PSMD1, PSMD2, PSMD3, PSMD5, PSMD7, PSME2, PTBP1, PTCD3, PTDSS2, PTGFRN, PTGR1, PTGS1, PTPMT1, PTPRA, PTPRC, PTPRD, PTPRE, PTPRF, PUM3, PURA, PWP2, PXMP2, PYGL, PZP, QDPR, QPCTL, QPRT, QSOX2, RAB10, RAB11A, RAB11B, RAB11FIP5, RAB14, RAB17, RAB18, RAB21, RAB22A, RAB24, RAB2A, RAB2B, RAB30, RAB33B, RAB35, RAB3GAP2, RAB5A, RAB5B, RAB5C, RAB6A, RAB8B, RAB9A, RABAC1, RAC1, RAC2, RACK1, RAD23B, RALA, RALB, RALGAPA2, RAN, RAPGEF1, RAPH1, RARS1, RASIP1, RBM14, RBM25, RBM4, RDH10, RDH11, RDH14, RDH16, REEP3, REEP4, REEP5, REEP6, RETSAT, RFX2, RHAG, RHBG, RHD, RHOA, RHOB, RHOT2, RIDA, RINT1, RMDN2, RMDN3, RMND1, RNASEK, RNF121, RNF149, RNF170, RNF213, ROR1, RPL10, RPL10A, RPL11, RPL13, RPL15, RPL17, RPL18, RPL19, RPL23, RPL24, RPL26, RPL27, RPL27A, RPL3, RPL31, RPL32, RPL38, RPL4, RPL5, RPL6, RPL7, RPL7A, RPL8, RPN1, RPN2, RPP38, RPS11, RPS13, RPS14, RPS16, RPS17, RPS19, RPS2, RPS20, RPS24, RPS25, RPS27A, RPS3, RPS3A, RPS4X, RPS5, RPS6, RPS8, RPS9, RPSA, RRAS, RRAS2, RRBP1, RREB1, RSL1D1, RSRC2, RTN3, RTN4, RTP3, RTP4, RUSF1, RYR1, SACM1L, SAMD1, SAMM50, SARDH, SBF1, SCAI, SCAMP1, SCAMP2, SCAMP3, SCARA5, SCARB1, SCARB2, SCCPDH, SCD, SCFD1, SCFD2, SCPEP1, SCYL2, SCYL3, SDC1, SDC4, SDHA, SDHC, SDHD, SEC11A, SEC14L3, SEC16A, SEC16B, SEC22A, SEC22B, SEC23A, SEC23B, SEC23IP, SEC24A, SEC24B, SEC24C, SEC24D, SEC31A, SEC61A1, SEC61A2, SEC61B, SEC62, SEC63, SEL1L, SELENBP1, SELENOI, SELENOT, SEMA3B, SEMA4B, SEMA4G, SEPSECS, SERBP1, SERP1, SERPINA1, SERPINA11, SERPINA3, SERPINB13, SERPINC1, SERPINE2, SERPINF1, SERPINH1, SETD1A, SF3B3, SF3B4, SFMBT1, SFXN1, SFXN5, SGPL1, SGPP1, SHMT1, SHMT2, SI, SIDT2, SIGIRR, SIGLEC1, SIGMAR1, SKIC2, SLC10A1, SLC10A5, SLC12A2, SLC12A4, SLC12A6, SLC12A7, SLC16A1, SLC16A10, SLC16A2, SLC16A3, SLC16A7, SLC17A3, SLC17A5, SLC20A2, SLC22A1, SLC22A23, SLC22A5, SLC22A7, SLC23A1, SLC23A2, SLC25A1, SLC25A10, SLC25A11, SLC25A12, SLC25A13, SLC25A15, SLC25A17, SLC25A20, SLC25A22, SLC25A3, SLC25A42, SLC25A46, SLC25A5, SLC26A1, SLC26A11, SLC26A2, SLC27A1, SLC27A2, SLC27A5, SLC27A6, SLC28A1, SLC28A2, SLC29A1, SLC2A2, SLC2A4, SLC2A5, SLC2A8, SLC2A9, SLC30A1, SLC30A10, SLC30A5, SLC30A6, SLC30A7, SLC33A1, SLC35A3, SLC35D1, SLC35D2, SLC35F6, SLC37A4, SLC38A10, SLC38A3, SLC38A4, SLC39A14, SLC39A7, SLC39A9, SLC3A2, SLC43A1, SLC43A3, SLC44A1, SLC44A2, SLC49A4, SLC4A1, SLC4A2, SLC4A4, SLC50A1, SLC60A2, SLC61A1, SLC67A1, SLC6A12, SLC6A6, SLC7A2, SLC8A2, SLC9A1, SLC9A8, SLCO1A2, SLCO2A1, SLCO2B1, SLMAP, SMC5, SMPD2, SMPD4, SNAP25, SND1, SNRPD1, SNTA1, SNTB1, SOAT2, SORD, SP3, SPCS2, SPCS3, SPEG, SPG7, SPHK2, SPNS1, SPPL2A, SPTA1, SPTAN1, SPTB, SPTBN1, SPTLC1, SQLE, SQOR, SRA1, SRBD1, SRD5A1, SREBF1, SRP54, SRP68, SRPRA, SRR, SRRM2, SSR1, SSR3, SSR4, ST3GAL1, ST3GAL3, ST6GAL1, ST8SIA3, STAM, STARD3NL, STAT2, STAT3, STBD1, STEAP2, STEAP4, STIM1, STIM2, STK35, STOML2, STRN4, STS, STT3A, STX12, STX16, STX17, STX18, STX2, STX4, STX5, STX6, STX7, STX8, STXBP2, STXBP3, SUB1, SULT1A4, SULT1B1, SULT2A1, SUN2, SUOX, SURF4, SURF6, SUSD2, SYNCRIP, SYNJ2BP, SYPL1, SYVN1, TAF3, TAP1, TAP2, TAPBPL, TAPT1, TAS2R10, TASOR, TBC1D9B, TBL2, TBXAS1, TCIRG1, TCOF1, TCP1, TECR, TECTA, TEK, TET2, TEX264, TF, TFCP2, TFG, TFR2, TFRC, TGFBR1, TGM1, TGM2, TGOLN2, THEM6, THY1, TIAM1, TIMM17B, TIMM23, TKFC, TKT, TLK2, TLN1, TLR3, TM4SF4, TM7SF2, TM7SF3, TM9SF1, TM9SF2, TM9SF3, TM9SF4, TMBIM6, TMCO1, TMED1, TMED10, TMED2, TMED4, TMED5, TMED7, TMED9, TMEM11, TMEM126A, TMEM131, TMEM135, TMEM14C, TMEM160, TMEM165, TMEM168, TMEM176B, TMEM182, TMEM230, TMEM256, TMEM259, TMEM33, TMEM41B, TMEM43, TMEM53, TMEM59, TMEM62, TMEM63B, TMEM64, TMEM74, TMEM86B, TMEM87A, TMEM87B, TMEM94, TMEM97, TMEM9B, TMPO, TMPRSS6, TMT1A, TMT1B, TMTC3, TMUB1, TMX1, TMX2, TMX3, TOMM20, TOMM22, TOMM40, TOMM70, TOR1A, TOR1AIP1, TOR1AIP2, TP53I11, TPCN1, TPM3, TPP1, TPST1, TPST2, TRABD, TRAM1, TRAPPC10, TRAPPC3, TRIM17, TRIM5, TRIT1, TRPM2, TRPM4, TSNAX, TSPAN4, TST, TTYH2, TUBA1C, TUBA4A, TUBB, TUBB2A, TUBB3, TUBB4B, TUBGCP3, TUFM, TXNDC15, TXNRD1, TYSND1, U2SURP, UBAC2, UBAP2L, UBE2J1, UBE2N, UBIAD1, UBR4, UBXN4, UFL1, UGGT1, UGP2, UGT1A9, UGT2A3, UGT2B15, UNC50, UNC5C, UPB1, UQCRC1, UQCRC2, UQCRQ, URAD, USE1, USO1, USP10, USP11, USP24, USP39, USP9X, UTRN, VAMP2, VAMP3, VAMP7, VAMP8, VAPA, VAPB, VASN, VAT1, VCL, VCP, VDAC3, VKORC1L1, VMP1, VNN1, VPS11, VPS13A, VPS13D, VPS35, VPS4A, VPS52, VTI1A, VTN, VWA5A, VWA8, WASHC4, WASHC5, WDR37, WDR46, WDR81, WFS1, XDH, XIRP1, XPNPEP2, XRCC6, XXYLT1, XYLT2, YES1, YIF1A, YIF1B, YIPF1, YIPF3, YIPF4, YIPF7, YWHAE, ZAN, ZC3H4, ZC3HAV1L, ZCCHC9, ZDHHC17, ZDHHC5, ZFPM1, ZIC2, ZMPSTE24, ZNF507, ZNF512B, ZNF609, ZNF638, ZSWIM6, ZXDC

Column: nucl-3-552-s01.xls-S4-Unnamed_1
Genes (112): ABCB1, ALG10B, ALG2, APH1B, APMAP, ARL6IP6, ATG9A, ATP1B1, ATP1B4, CCAR2, CGRRF1, CISD2, CKAP4, CLPTM1, CNNM4, CRELD1, CTDNEP1, CYBC1, DHRS7, DNAJC16, DTNA, EGFR, EMD, ERG28, ERGIC1, ERLIN2, ERMP1, ESYT1, FAM3C, HVCN1, ITPR2, KLHL31, KTN1, LBR, LEMD2, LEMD3, LPCAT2, LPCAT3, LPGAT1, LRRC37A, LRRC8A, MACO1, MCAT, MIA2, MIMS1, MOSPD3, MS4A1, MYORG, NCEH1, NCLN, NDC1, NEMP1, NRM, NUP210, OSTC, OTULINL, PLGRKT, PLPP7, POM121C, POPDC2, RHBDD1, RYR1, SAMD8, SARAF, SCARA5, SCCPDH, SEC11C, SLC25A22, SLC39A14, SLC9A1, SMPD4, SQSTM1, STING1, STT3A, SUN1, SUN2, SYNE1, SYNE2, SYNE3, TAPBPL, THEM6, TKFC, TM7SF2, TMEM109, TMEM120A, TMEM126A, TMEM14C, TMEM160, TMEM161A, TMEM201, TMEM209, TMEM214, TMEM230, TMEM260, TMEM38A, TMEM41A, TMEM43, TMEM53, TMEM63A, TMEM70, TMEM74, TMPO, TMT1A, TMTC3, TMUB1, TMX3, TMX4, TOR1AIP1, TOR1AIP2, VMA12, WDR33, WFS1
